Paper: PMC8656779
Source: Rummagene, which extracts columns of genes from supplementary tables. Genes are given as human symbols even where the study used another organism, and not in the table's order.

Column: ijerph-18-12318.nxml--Unnamed_4
Caption: fecal supernatant from rats and athletes were analyzed. The obtained results are shown in **Table 2**  Information on the results obtained from the analysis of the real samplesSample NameF1F2F3F4F5F6F7F8F9F10F11F12F13F14F15
Genes (10): F2 F9 F3 F5 ATP5PF F12 F11 F7 F10 F8
